Source: Rummagene, which extracts columns of genes from supplementary tables. Genes are given as human symbols even where the study used another organism, and not in the table's order.

Genes (1305): PAOX FILIP1 GPBP1 SOSTDC1 JAM2 P2RY11 LYRM2 HSD17B2 DERL2 EPOR RHOU PCDH18 CNOT4 CHRDL2 FRYL SMAP1 EPC2 SEC31A TNNI1 PRKG2 S100PBP PAQR6 NCALD PNPLA1 IPO8 ZNF609 PLEKHG5 IL20RB WBP4 TRIM11 RMDN2 POLR3B ALKBH5 RALGPS2 GPR18 PWP2 MDM2 SLC7A14 OSBP2 SET NEK2 RSU1 CEP170 RALGAPA1 FHOD1 TRPM4 WWP2 ZFP91 MPP2 MAP1LC3B KCNN1 ATP6V1H SYNRG SMG7 NR2C2 CDK6 DOCK5 FYB1 CEP162 SLMAP PRKCD MAST3 TRAPPC3 TXNDC15 PCBP2 CPSF2 KPRP HERC4 ZNF184 NFKB2 NLRP1 ACOXL KCNA3 CRYZL1 PCNX4 TTC33 TGFA CLDND1 BLOC1S3 GRM7 REPS1 GIPC3 CYTH3 MME RHOF MIER1 SERPINA1 RIMS1 ARHGEF9 TMEM51 ARMH3 NDST1 KCTD18 PLEKHA5 PIK3R2 VAMP7 POLE POLDIP3 MCM3 CDKN1A ABHD13 DICER1 OIT3 FRMD6 VPS8 UBE2H GYG1 CUL3 SKI GTPBP10 NR2C1 SGPL1 LRRC34 RBM39 UBR5 TSHZ3 DNAI7 PTK2B LRRIQ1 ARRB1 PNLDC1 QPCT MEF2A UGT1A4 OSGEPL1 ASIC1 HMGA1 SNX16 PPFIBP1 PIGQ RAB3IP PHF20L1 KIF11 RPS6KA4 ZDHHC15 GDNF SOX6 EXOC1 OVOL2 BBIP1 STRA6 FEM1B ADAMTSL4 EDN3 TK1 NUTM1 CIMAP2 UNC13C GCLC PARD3 HNRNPK LAS1L SPTBN1 TDRD3 RBBP8 CADPS2 WASHC2C DNAJA2 MYLK CIT PSME4 DLG1 ANKRD6 TTC39C MORC1 OGDHL PROSER2 MIA3 ASPSCR1 TOR3A OTUD7A PSTPIP1 BLOC1S5 SLC2A12 DMXL1 EIF1AD PXN WBP11 RLF MACO1 ATAD1 MYH7B KIAA1217 FABP9 PRDM15 AP1M2 CBX3 RPS6KA2 PRPF39 RBMS2 DNAJC6 PEX5 ZNF263 ZUP1 TAF5 JADE1 AKNA FTO ERMARD MSRB2 KRT25 SATB2 HDHD2 PSMC1 BCAS1 TAF1 XYLT1 GJB7 YIF1A INTU TPR MED25 FANCM ARHGEF3 NAV3 PLD3 SELENON POC1B DZIP3 TEX14 BPIFB6 DHX57 COMTD1 B3GAT1 HILPDA RAP1GAP ANKRD13C TMEM39A RASGRP3 FAABTP HEYL NT5C2 SCARB1 DTWD2 EVI5L DNAAF3 CFH GALNS ADGRL3 FBXW7 NME7 TSR3 ZDHHC6 TEX15 ROBO2 CLUH DDIT4L ARAP2 ATP6V0A1 BDP1 BBS5 LRRFIP1 CCNP BRCC3 PPP1R3F CAMTA1 ADK KANK1 SH2B2 PKIA TTC39B PHTF2 POT1 HYAL2 ANXA13 FBXO6 BBOX1 SH3GL3 ARAP1 ZNF557 HTATSF1 PRKAG2 ATL2 ZNF583 EFR3B ITGAE MLEC RASSF1 ZNF638 NSF LRRC10B EPB41 HYCC1 ADGRG6 GEN1 NTMT1 PFKFB3 CCL17 B3GNT5 ADTRP ATL3 LSM14B KCNMB1 ALOX5 IGF1R RUNDC1 TMEM165 RESF1 NRIP1 KLHL32 FCHO1 HIVEP1 SLC35A5 STK40 CLK3 CSNK2B RARS2 ZNF750 LONRF3 ZAN MANEA PID1 MCCC1 SLAMF9 KIF27 MGST1 SDHD WAC PHF14 MYRFL ZNF800 FMNL2 CLCN5 TPM1 NDUFS3 SPRED2 PLEKHN1 PPP1R18 RASGEF1B MFSD6 BCAR3 TLE4 GABPB1 CNBP KANSL2 IQCN TMUB2 ARFIP2 TACC2 PTPN9 CCDC89 ENOX2 LIN28B IQCB1 BAZ2B INTS6 USP54 FGD1 PTP4A2 GRIN1 UACA USP2 GTPBP4 ECHDC1 MTR IVL GMNN TIAL1 BIN2 BDH1 OSBPL9 CDCA7 ALKBH6 ALS2 C2CD2 GCNA TBPL1 SAXO2 SOAT1 ZC3H13 ACVR1B KRTAP5-4 ERC1 TRAF1 ZNF831 CCNQ METTL15 KLF3 ZNF215 DOK1 OXR1 ANKRD27 KIF13A FASTKD4 TMEM266 ME1 FRS2 NCOA7 PARVB TBC1D30 WASHC3 DTWD1 PMS2 GRIA4 LRFN5 MYO6 MIA2 EXO5 RBM42 PPP6R2 ZNF576 DCTPP1 BRD10 KCTD3 ZNF618 BNC1 DGKB PAIP1 HSD17B6 CDKN3 DPP3 MFAP4 EXD1 MYO1F DAAM1 CDH17 JUP GRB7 CLCC1 ZNF654 LPAR6 BRCA1 STARD8 GRHL2 SGK1 CYRIB PNPLA8 FYTTD1 MED12L TOR1AIP1 TMEM273 FYN MAP7D2 RACGAP1 GBA2 PDK1 ISLR2 REV3L CLIP1 PRICKLE1 PLEKHA1 MBD4 IL33 KASH5 TNFRSF25 ITGB1BP2 CRTAM C1RL UTRN KISS1 HOXA5 LY6G5B RABGAP1 OCRL TIA1 ACSBG1 ACSL1 DCTN1 PHF21A BICDL1 FOXJ3 STAT6 ASAH2 SLC16A12 ZFTRAF1 CA9 CRCP RALY ZDHHC1 OLFML2A GCNT1 TEK NFX1 RASSF8 DAB2 HOXD3 CLEC14A FBXO25 USP24 POGLUT2 HIGD1B SYNPO2 MYO3B FAM120B TTC1 SACS FBXO34 ZCCHC10 NRG2 MGLL PBRM1 TRIP12 RAB42 LRR1 IL5RA FASTKD2 KCNAB2 YPEL5 EPN1 TOE1 NUDT13 CRHR2 MSTN TIPE2 CARD9 ANKS6 TCF4 MAX FAM221A CEP70 CNOT2 GNGT1 SEC24D POLE2 HIBCH PKD2 TBC1D19 GTF2E1 PP2D1 UXS1 FUZ WNT3A AP4E1 GPR84 RNF112 LDHD PHLDB2 EYA1 PTPRC SAE1 CDK1 ISM1 GLIS1 PTPRZ1 NRP2 OSTN TUSC1 ELAPOR2 NEK1 DACH1 RPH3AL STIM2 PTPN23 GHRHR MRPL55 CD200 ZFC3H1 TGIF2 BRSK1 NEXN PINK1 SMIM12 TCEA2 NFATC1 GPSM3 KAT7 RPTN MLX NINJ2 IDH3B CTLA4 ST18 APEX2 RASAL3 ANK2 RIC8B TSEN15 NPNT INTS9 MAP4K5 FERMT3 ABHD6 SLIT2 GOLGA5 ABCC11 CPS1 CIZ1 SNX18 GRAMD1C FAAP20 RNF145 SLC27A4 KCNJ5 FOXP1 ECH1 DBNDD2 CIMAP1C TMLHE LMTK1 SCEL STARD6 SERTM1 TNF ARHGAP22 IFT122 KCNJ16 TGM7 BORCS8 SLITRK6 PHACTR4 SH2D2A MLLT1 PSMD1 RMND1 CAPN14 STYX TMEM50A MAP3K4 TF CITED2 CNST ST13 JMJD1C CD28 ENPEP TWF1 ZNF133 ZDHHC4 STK10 CFAP58 CD4 MYO19 EZH2 ATF1 MGAT5 PDLIM2 ZFYVE19 COL20A1 TMEM126A PIK3CA HMGCLL1 PRR9 KCTD6 PHIP DPYSL3 PAQR8 NCAM1 TMEM72 ZSCAN23 WNK1 APEX1 JAZF1 DOP1B HHIPL1 TRAF3IP2 ZNF79 WIF1 ZNF165 YLPM1 CHST12 CRTAP RBM27 HPDL CHAC2 MRPL52 KRT71 TMEM26 DSC2 SSX2IP ACSL6 MAP2K2 DSEL LYN RAI1 KCTD7 PXK KIF9 ATP2A3 FAM107B MBNL1 RPL6 CCDC134 THNSL1 LAT ASB7 AASDH SLC33A1 TTN RPS6KA3 ATP13A3 CNTN4 FOSL2 TAPBPL MAP2K7 TOP2B TMEM169 EXTL2 ELMOD3 ZNF18 AFTPH L3MBTL3 ECT2 WDR70 ATG7 MATR3 CPSF7 PIAS2 CD46 BBX UBAC1 FN3KRP PAN3 BRF1 HTT N4BP2L2 C5AR1 ZNF568 KMT2E CARMIL2 DNAJC24 ATP8B4 LITAF CYTH4 EPC1 SIX2 DAGLB CUX1 CHTF18 TESC NR5A2 ZMYND11 ZNF382 FBXO3 WSCD2 SEPTIN6 DBNL AP4B1 PDE9A RPL13 ZDHHC8 CREB3L4 MYNN CUX2 CEP85L PIK3C3 ATG5 SLC25A29 LIPG ABLIM1 ST3GAL6 R3HCC1L UBC CGNL1 APLP2 HSD11B1L TRIP11 IRF5 ZSCAN20 TM2D1 SIPA1L1 PUM3 ZC2HC1B CCL27 GMIP AP2B1 SLC12A4 PROCA1 HEATR5B ATP2A2 KLK6 MRPS24 GLCCI1 SLC26A7 BEX5 PMM2 CD33 COPA CEP57L1 GABBR2 RBM4B ALG13 SH2D5 KCTD19 NBEAL1 PITPNM3 VPS37C PDE4B EBF3 CCDC172 SRSF12 ZMYM2 PLK4 OGG1 TMEM14C TCEAL4 OSBPL5 MUSK ZC3H4 KLHL18 PLPBP ARMCX2 RET UBL4A ZCCHC17 FNDC3B CLDN1 ALDH3A2 KLHL34 KIAA1549 DZIP1L CCP110 DIAPH1 BEGAIN PPP2R5E NEK6 QKI KLHDC7A WDR59 METTL13 SIGMAR1 RREB1 TNPO2 AFG2A DYSF DNAJC14 ATRX EMSY PPHLN1 SLC6A8 ZSCAN2 CHD8 UBE2D4 PIEZO1 RAB12 KLHL30 SLC10A7 P2RX4 TENM1 FBXO10 DNAJC16 LAPTM4B CAT KIF2C SMARCD3 INPP4A GSKIP NIT2 ZC3H6 POLQ PLA2G12B CORO2A GARIN4 PTPRE RAB26 CLPTM1L CBX5 NTRK2 MOG KRT27 MYOZ3 ZNF32 RFNG RELL2 RPL10 PABIR2 FBXW11 WDR33 SLC8A1 LUM ARHGEF6 ADD1 TXNDC11 FUT4 IKBKE GIGYF2 CMTM5 THOC2 FAM168B EIF4H ASIP GPR160 ZNF75D VPS37D SHPK SOX5 COG6 BMP7 CD164 ADAMTS2 IDH1 EDNRA SYTL2 SARNP ARHGAP26 DERL3 IQGAP2 SLC6A14 TAGAP ADGRE5 TMEM132B MTA3 DNAH10 TMEM255A TNNI3 CENATAC ZC3H11A RPL19 SPIRE1 PRKCB ZWINT FOXM1 ZNF7 FPGT CACNB1 CAPN3 CIAO2A TFG QRSL1 FAM184A NUDT19 RALGDS KYAT1 PON2 GNAI2 SNX7 FUBP1 TECPR2 RTL9 USP16 TLR1 CHD9 CD55 CMC1 MINDY2 DNMT3A PHTF1 RLIM POSTN EML6 TAF1B ARHGEF5 MYO9B ZNF93 EXOC6B MAMDC2 UBE2K AGL TAGLN3 MAZ ARHGEF10 KCTD9 TMEM86B UROC1 HTR2A GLIS2 TRIM40 WDSUB1 PMEPA1 RAB27B STRN4 MVP ANKRD52 HNRNPF GID8 TAB3 SLC39A1 SFXN3 CHMP1A PHF6 LRRC14 DALRD3 PCSK4 RING1 ANKIB1 PLS3 PIP5K1B BTBD10 SEPTIN1 IHO1 ASAP2 ABHD4 TIGD4 DNAJC10 EFCAB11 LMNTD1 NF1 AHR MRPL1 MGAT1 INVS TENT5B RUSC1 PTAFR TRAK1 KIZ CPSF1 NCOA2 RPS19BP1 DHDDS RPL27 CALD1 CCDC90B SNX1 RAPGEF2 TP53BP2 GRAMD2A SYVN1 PPIE ACVR2A UCHL3 RNF44 TTC9C DYDC1 AS3MT HGF LGR5 RCBTB1 EPS8L2 NAP1L5 FAM229B GRM8 ZNF276 PTPRK SPINT2 VPS13D PPARG KLHL20 BCL7C CDK2AP2 ZNF789 C2CD5 SPATS2L APP GPR75 CD2AP CCNJL CCNL2 CLCN4 XPO4 PRELID2 UMAD1 P2RX7 PMEL MOXD1 MICAL2 C7 ATXN7L1 ZBTB9 LYST CACNA1D ZNF143 CCNG2 NLN MRPL14 S100A1 HIPK1 TDP1 PCDH20 ZCRB1 CRAT AMMECR1 DPF3 ENPP4 MSR1 NARS1 SAMD4A IL12RB2 STARD10 TDRP RPL38 SMAD6 PARVA TRIB2 KCTD5 TCF15 TBC1D1 ARL5A ZNF567 PLEKHH1 SIN3A PRR14L NIPSNAP3A UBE3B PHOSPHO1 TMEM170B GMDS DEDD2 B9D2 NOC3L EWSR1 FKBP15 NR1H3 PTEN LPXN DYNC1H1 APC EHD4 KIAA0825 CLK4 GALC ARB2A PADI1 PPARGC1B DAB1 PNRC2 CDH23 ZNF213 MORC4 NT5C3A CERS1 RASD2 DENR ESPN SENP6 C2 SH3KBP1 DCLK1 CSRNP1 EXOC3L1 KDM5C SLC8B1 TWIST2 PLXNB1 FBXW2 ITCH CTXN1 CHRM2 TMEM258 RABGGTB MAP1A MSMB ANO10 SLC44A1 HAUS4 ZNF605 SYNE4 TGFB2 STAC3 ADD3 DCUN1D3 EMP2 YIPF7 CRPPA AFP BRAF ZKSCAN1 SFTPD CDS2 RUFY2 FAM13C CIMIP2B BMP5 PIK3CB CADM2 OSBPL1A MAP9 SPTSSA LRRC8A ABT1 ZNF672 RNF135 GSTZ1 CIART OSBPL6 SERPINB11 GTF2I SAMD12 AMN1 SCP2 BMI1 PRPF31 AHCTF1 STAT5B FAM177B CLOCK PLPP1 SNX13 PCNX1 SPOPL ITGAL NAA35 MLKL RAPGEF4 MEIKIN ADARB1 ZBTB6 TMEM109 CFAP206 ARMC8 MPPE1 UFD1 TMEM163 SLC26A2 CNTNAP2 OCIAD1 CYTH1 TENT4B NADK2 TMEM14A UBE2F KCNJ12 SZRD1 INO80 TMEM117 GK FKBP8 WIPF1 SLC25A51 PPFIBP2 MEF2C TGFBR1 CAPRIN2 CCDC158 ATE1 SWSAP1 CC2D1A BRCA2 SLC17A9 CEP128 TMEM209 SLC37A4 CTCF NEK7 VASP KRT17 CACNB3 LHX4 PLSCR3 STAU2 AGFG2 RBM48 RABGAP1L UBE2G2 ZNF644 EEF1AKMT2 RBM26 OCLN EHMT1 VCPKMT BAIAP2L1 NECTIN3 EMC1 SEC31B MAP3K14 PLEKHA7 PPP3CC STAC TLN2 LDB1 AGTR1 ETV3L ASH1L PPP1R3E FBXO38 SYNE1 RBPJ HHIP DCAF1 EFCAB6 CHURC1 ZFP90 RMP64 ESR2 CREB3 PDXDC1 RFX3 POMC GTF2H2C EIF2B4 FAM13B THRAP3 FZD5 LDAF1 OTX2 CST6 THUMPD3 DTNA GEMIN2 BCL2L13 DOCK9 DNAJB12 YKT6 CCDC7 FMO3 CUEDC2 ASB12 CCNB3 RHEB SLC16A7 DNPH1 GINS3 BCL9 ACAD10 MIIP IP6K1 ZNF891 NR6A1 PER2 IRF4 ARID4A DLGAP2 CTTN EVI5 SMC1B TPM3 SCYL3 PRORP KDM5A SP110 GADL1 BCL6B ST3GAL3 HIPK3 LDHB GRIA1
Column: 40104_2023_893_MOESM6_ESM.xlsx-up-Unnamed_9
Caption: lamb skin tissue and 805 genes were lower expressed in this group (Additional file **6**)  Additional file 6: Table S4. The list of DEGs between ALC and MF wool lambs

Genes (715): CLPTM1L SLC26A2 IL5RA VCPKMT HIPK3 PLA2G12B FYN LPXN HSD11B1L SERPINB11 ARMH3 KCTD19 MBD4 SAE1 BRF1 EPN1 MME PAOX SLC6A8 SET INTS6 PIP5K1B RMP64 IL33 LONRF3 ATP6V0A1 CD200 PRPF31 DOP1B WASHC2C CNOT2 DCTPP1 VPS37D SLC8A1 WNT3A TNNI3 CUX2 PITPNM3 KCNAB2 STRN4 DZIP1L PPP1R3E CUEDC2 FOSL2 ANKRD6 SLC26A7 RREB1 PPFIBP2 ZC3H13 PLEKHA1 BRD10 SPIRE1 MRPL55 ZSCAN2 TPM1 MYO19 MAST3 PIEZO1 APEX2 ZNF672 MIER1 IL12RB2 FOXJ3 SEC31B IRF5 EFCAB6 ST3GAL3 OTUD7A REV3L MPP2 FBXO10 FAM13C PCSK4 EBF3 COMTD1 TMEM117 KLHL34 SELENON FKBP15 ZDHHC4 ADGRE5 TSR3 GK RAB26 PHLDB2 WBP11 DNAJC6 BRCC3 PINK1 SAXO2 ACSL1 STAC3 CNBP PARVB SIN3A FTO AMN1 POSTN SYNE1 TMEM170B TNF WIPF1 NTRK2 MVP CPSF7 SPTBN1 PHF21A ETV3L DYSF TXNDC11 ADAMTSL4 MAX SACS GPR18 ATF1 PMS2 LMNTD1 HIVEP1 OTX2 BAZ2B TXNDC15 TEX15 CLUH KASH5 BBOX1 GMDS PXN PER2 CTXN1 POLE2 SIPA1L1 TENM1 KLK6 STK40 FMNL2 FAM184A KCNJ5 DBNDD2 IKBKE GALNS PABIR2 ZC3H6 NR6A1 ADK NF1 PPARG CIAO2A PARVA LRFN5 CARD9 ITGAL TNFRSF25 RPL13 MAP2K7 SEPTIN6 MBNL1 DTNA MGAT5 OSTN PSMD1 TMEM273 ZWINT SLC39A1 PHIP ARAP2 TRIP11 PP2D1 JMJD1C YIF1A TAGAP PID1 KCNJ12 CHMP1A ANKIB1 CEP170 FKBP8 C5AR1 NR1H3 C2CD5 OGDHL CAT FAM229B CNOT4 DALRD3 DICER1 CHD9 TPM3 RAB42 EHD4 FBXW7 PAQR6 DCLK1 TIGD4 NRP2 PEX5 PAIP1 RALGDS WNK1 PHF14 FRYL MLX GRIA1 PTPN9 KRTAP5-4 BMI1 FERMT3 FCHO1 CLEC14A ASAP2 LIN28B TRIB2 NR2C1 RAP1GAP CARMIL2 LSM14B KDM5A ADGRG6 RALY CPSF2 LRRC14 UFD1 TDRD3 CAMTA1 SZRD1 GPSM3 AGFG2 JADE1 OSGEPL1 P2RX7 RFNG CD4 ZNF215 GIGYF2 CNTN4 ZNF557 CHTF18 DNAJB12 USP2 ASH1L KRT17 ARHGEF3 OXR1 PDE4B PSME4 TAB3 ASIP BBX ACVR1B ALOX5 CAPN3 TK1 PRICKLE1 SLAMF9 ASPSCR1 DNPH1 CC2D1A ZNF609 RUSC1 ADD1 MAP1A UROC1 RHOF ZNF750 CCNB3 CHAC2 KYAT1 NEXN SLC37A4 TNPO2 CHRDL2 INTS9 NUTM1 GNAI2 ZMYND11 SLC10A7 ZNF831 MIA3 HTR2A VAMP7 PCNX1 GIPC3 TOP2B ARRB1 ASIC1 PTAFR RBMS2 R3HCC1L IDH1 ESR2 BRCA1 UBE2K MAP4K5 SPRED2 PAN3 MAP2K2 RASAL3 BCL7C RASSF8 FAM13B UBL4A SYVN1 PHTF1 DACH1 INVS ZNF79 SLMAP RBM26 DYNC1H1 GPR160 LYST ANKRD13C MEIKIN ZC3H11A PLXNB1 TRPM4 RESF1 KCTD3 SIX2 TTC39B DTWD2 ECT2 B9D2 SLC7A14 PIGQ DHX57 RMDN2 SLC33A1 UBE2D4 TEX14 CCNJL SAMD4A FBXO25 STK10 BORCS8 UXS1 RAB12 MRPS24 HERC4 RPL38 RIC8B HNRNPF OSBPL5 BIN2 PXK ATE1 MYO1F CDH23 LY6G5B RASGRP3 MDM2 HOXD3 BLOC1S5 PRKCB PPARGC1B FAAP20 MFSD6 RALGAPA1 GRB7 RNF112 KCNA3 PMM2 CCDC7 PRR14L PLPP1 LDB1 GCLC TAF1 PRKAG2 FAM221A JAZF1 AGL MGAT1 ANKS6 HEYL PLK4 ST3GAL6 PPP1R18 DGKB RING1 TMEM255A DPYSL3 ZFP91 FBXO38 SERTM1 NR5A2 GRAMD2A GLIS1 SNX13 BCL9 GINS3 ZNF7 SHPK RELL2 DIAPH1 IFT122 RAPGEF4 PIAS2 ABLIM1 CEP85L PRDM15 RPL10 ALG13 FILIP1 IHO1 ABHD4 FNDC3B PHACTR4 PPHLN1 APLP2 CRTAM CEP128 RAPGEF2 DAB2 KCTD9 CPSF1 ELAPOR2 CACNB1 FUBP1 SWSAP1 KPRP SEC31A SGPL1 PMEPA1 HPDL NARS1 POLR3B B3GAT1 KCTD5 CADPS2 TGFBR1 ZBTB9 PARD3 THOC2 USP24 BCL6B CLCC1 MYO9B PDLIM2 CD28 SLC8B1 PTPN23 ITGAE KIF9 APEX1 VPS8 ZDHHC1 ADGRL3 KCNN1 DNAJC10 CTLA4 NINJ2 SH2D2A ME1 TENT4B FRMD6 NCOA7 ATXN7L1 MTR NAV3 PNPLA8 ARFIP2 CENATAC KANSL2 PTPRC AHCTF1 SKI PUM3 MSMB PLEKHA5 CSRNP1 CCNP METTL15 CDCA7 DCUN1D3 EVI5 SEPTIN1 PRPF39 ANKRD27 LMTK1 TMLHE RBPJ TCF4 YLPM1 ELMOD3 NR2C2 PTEN STAT5B HYAL2 ARHGAP26 CLOCK PLEKHG5 CUX1 TOE1 TP53BP2 MLEC MFAP4 ASB7 XYLT1 NT5C2 SYNE4 STAC NEK7 LAPTM4B ATG5 LAT SLC27A4 SATB2 ATRX RASSF1 OSBP2 TESC IGF1R EPB41 POMC DAGLB MPPE1 ARHGEF6 PROSER2 WBP4 CCP110 ZNF891 MED12L JUP LRRC34 ZC2HC1B LYN RSU1 FOXM1 IQGAP2 UMAD1 CD46 GCNT1 NEK6 MSR1 EXOC6B YKT6 ZC3H4 ANKRD52 CD2AP ZSCAN23 TRAF3IP2 CEP70 DHDDS WWP2 GID8 FGD1 TRAK1 ABHD13 MGLL RBM42 ARMCX2 TMEM258 DLG1 SFXN3 ARHGEF10 POLDIP3 GLIS2 GJB7 DPF3 ATP8B4 ZFYVE19 TTN MAZ PNPLA1 CLIP1 STYX CDK6 SLIT2 PPP1R3F RPS6KA3 EVI5L RPL19 SLC6A14 VPS13D TSHZ3 MYO6 FASTKD4 ADAMTS2 OIT3 METTL13 ZNF143 PNLDC1 RLF BICDL1 NSF SNX18 KIF13A QKI FRS2 C1RL FBXW11 CBX5 VPS37C KIAA1217 RPS6KA4 CLCN5 SMG7 ERMARD EPS8L2 ACSL6 GALC CACNB3 ATP2A3 BRAF S100A1 NFATC1 AHR NAA35 PLSCR3 PKD2 NCALD MRPL14 UBR5 STAT6 ARMC8 EFCAB11 TRAF1 WDR33 RPS6KA2 QPCT PTP4A2 ATP2A2 ARHGAP22 SH2B2 NBEAL1 PPIE MUSK SCARB1 CCNL2 KLF3 PROCA1 KCTD7 CD33 CGNL1 FOXP1 CDKN3 SH3KBP1 SLC17A9 TOR3A CD55 XPO4 RHOU GMIP ARHGEF5 HDHD2 CTCF CCDC90B PIK3R2 UBC GBA2 CDH17 ZNF32 LRRC8A RPH3AL MEF2A MAP3K14 CREB3 NME7 TIPE2 CYTH4 PSTPIP1 ARID4A DCAF1 WDR70 FYB1 FAM168B ATG7 GPR84 LAS1L CYTH3 NFKB2 ERC1 ZMYM2 MCM3 CCL17 TBC1D1 ALKBH5 COG6 ZCRB1 TMEM14C MED25 GTF2H2C DPP3 TWIST2 PTPRK NT5C3A VASP HHIPL1 PHOSPHO1 HEATR5B DNMT3A NLRP1 UBAC1 ZFC3H1 INPP4A CYRIB WDR59 LRRIQ1 DNAAF3 FHOD1 SIGMAR1 FBXW2 RNF145 CALD1 BTBD10 MAMDC2 MRPL52 RAI1 TUSC1 SOX5 AASDH POC1B DLGAP2 DTWD1 GABBR2
Column: 40104_2023_893_MOESM6_ESM.xlsx-down-Unnamed_9
Caption: lamb skin tissue and 805 genes were lower expressed in this group (Additional file **6**)  Additional file 6: Table S4. The list of DEGs between ALC and MF wool lambs

Paper: PMC10329393
